Source: Rummagene, which extracts columns of genes from supplementary tables. Genes are given as human symbols even where the study used another organism, and not in the table's order.

Genes (783): ABHD1, ABHD8, ACAP1, ACAT1, ACKR5, ACSBG2, ACSS1, ACTL10, ACTL7B, ACTR3, ADAT1, ADGRG1, ADO, ADSL, AFF4, AGFG1, AGPAT2, AHCY, AK2, AKAP1, AKNAD1, ALKBH3, ALLC, AMZ2, ANKRD12, ANKRD13A, AOPEP, AP2B1, AP2M1, AP3S1, APLF, APLP1, APOL6, AQP5, ARHGAP28, ARHGAP5, ARHGEF3, ARL4A, ARL4C, ARPP19, ATAD1, ATAD2, ATF3, ATF7, ATF7IP, ATG3, ATP1A3, ATP1B3, ATP2B4, ATP6V0A1, ATP6V1A, AURKAIP1, BACE1, BBC3, BBIP1, BBLN, BCL2L11, BCL2L14, BDH1, BHLHE40, BMERB1, BOD1L2, BPIFA3, BRAP, BRD2, BRD4, BSG, BZW1, C10orf62, C10orf90, C12orf75, C16orf82, C21orf91, C22orf31, C3, C3orf22, C6orf163, C6orf62, C9orf153, CA11, CABS1, CABYR, CALCOCO1, CALD1, CALHM6, CAMLG, CAND2, CAPN3, CARHSP1, CCDC136, CCDC169, CCDC180, CCDC185, CCDC186, CCDC187, CCDC28A, CCDC59, CCDC7, CCDC80, CCDC82, CCDC9, CCDC91, CCIN, CCNY, CCPG1, CCSER1, CCSER2, CD200R1L, CDC42BPA, CDH23, CDIP1, CDIPT, CDK19, CDKL3, CDKN1C, CDNF, CDS2, CDV3, CENPU, CEP152, CFAP157, CFAP221, CFAP44, CFAP91, CFL1, CHD1, CHID1, CHMP5, CHPT1, CIBAR1, CKAP5, CLCN3, CLEC2D, CLIC5, CLK3, CLU, CMTM2, CMTR2, CNKSR3, COL11A2, COL15A1, COL3A1, COL9A3, COPS5, COPS7B, COPZ1, COX8C, CPS1, CPTP, CRACD, CRADD, CRAMP1, CRAT, CRISP2, CRY2, CSNK1G2, CSRNP3, CSTL1, CTAGE1, CTDSPL, CTNS, CTSF, CUL3, CXCL16, CYB5R2, CYB5R4, CYTH2, DAG1, DBI, DCAF10, DCAF5, DCC, DCDC2C, DCUN1D1, DDA1, DDI1, DDRGK1, DDX20, DDX27, DDX3X, DDX3Y, DDX5, DES, DGCR6L, DGCR8, DGKI, DHDDS, DHRS9, DHX57, DICER1, DNAAF3, DNAJA3, DNAJA4, DNAJB4, DNAJB7, DNAJC4, DPM1, DPP7, DRD3, DYNLL2, DYRK1B, E2F4, EAF1, EEF1A1, EFCAB12, EFCAB14, EGLN2, EIF4E, EIF4G1, EIF5A, EIF5A2, ELAVL4, ELOA2, ELP5, EPN3, EPS15, EQTN, ERCC5, ERGIC3, ERICH3, ERLN, ESPN, ESR1, EVX1, EVX2, FAM135B, FAM153A, FAM161A, FAM186A, FAM209A, FAM209B, FAM220A, FAM229A, FAM234A, FAM241B, FAM53C, FAM76B, FANK1, FARP2, FBF1, FBXL13, FBXO34, FBXW5, FER1L5, FGD2, FGFR3, FHL2, FILIP1L, FKBP7, FKBP8, FNDC10, FNDC11, FSCB, FSCN1, FTH1, FUNDC2, FUS, FXR1, GABARAPL1, GANAB, GAPDH, GARIN1B, GARIN2, GARIN3, GARIN4, GARIN6, GGN, GINM1, GKAP1, GLRX2, GLUL, GMFG, GNAI2, GNAS, GOLGA6L10, GPATCH2L, GPC2, GPR137, GPX4, GRINA, GSG1, GSTO1, GTF2A2, GTSF1, GTSF1L, GUCA1A, GYG1, H1-10, H2AC11, HADH, HBP1, HDAC4, HDLBP, HIP1, HIPK1, HK1, HM13, HMGB4, HNRNPH1, HNRNPL, HNRNPR, HOXC6, HPCA, HSD17B12, HSPA1A, HSPA4L, HSPB6, HSPH1, ICA1, IL13, IL15, IL6R, INKA2, INPP5K, IPO13, IPO5, IQUB, IRX6, ISG20L2, ITCH, ITFG2, IZUMO2, JRKL, JUP, KASH5, KATNBL1, KCMF1, KCNJ13, KCNMA1, KDM2B, KIAA1217, KIF1C, KIF2A, KIF5C, KLF11, KLHL10, KLHL12, KMO, KRT15, KRTCAP3, KRTDAP, KTN1, LAPTM4A, LCA5L, LDLRAD4, LIAT1, LIG3, LMX1A, LPIN1, LRAT, LRRC52, LRRD1, LRTM3, LRTOMT, LTAP1, LTV1, LVRN, LYLDT1, LYPLA1, LYSMD2, LZTS2, MAGI1, MALSU1, MAP2K2, MAPK3, MAPK6, MAPK8IP1, MARCKS, MCM6, MDK, MED30, MEIOC, MEIS1, MEST, METAP1, METTL13, MFF, MGAT3, MGAT4C, MGST3, MIDN, MIPOL1, MIS12, MISFA, MLF1, MORC2, MOSPD3, MPC2, MRC2, MRFAP1, MRLN, MROH7, MRPL9, MRPS21, MRPS7, MS4A14, MT-ATP6, MT-CO2, MT-CO3, MT-CYB, MT-ND1, MT-ND2, MT-ND3, MT-ND4, MT-ND5, MT1G, MTFR1L, MTMR2, MTPAP, MYH11, MYH7B, NAT14, NBR1, NDNF, NDUFA11, NDUFA13, NECAP2, NECTIN3, NELFCD, NFIC, NNAT, NOL8, NOLC1, NOTCH2, NR2C2, NRBP1, NRDC, NRDE2, NRXN3, NSUN4, NT5C1B, NUCB2, NUMBL, NUP160, NUPR2, OAZ3, ODC1, OPLAH, OR2H1, OR4M1, OSBP2, OVOL1, P4HTM, PACS2, PAFAH1B1, PAG1, PCBP4, PCGF1, PCGF6, PCNA, PCSK4, PCYT2, PDCD5, PDE1A, PDE5A, PDXDC1, PDZD8, PELP1, PGBDF, PGK2, PGRMC2, PHF10, PHF11, PHF12, PHKG2, PHLDB1, PHYHIPL, PIBF1, PIGF, PIN1, PIWIL3, PKM, PLBD2, PLEKHB2, PMS1, POC1B, POLR1D, POLR1H, POMZP3, POU2AF3, POU6F1, PPDPF, PPIL1, PPM1G, PPP1CB, PPP1R11, PPP1R12B, PPP1R18, PPP2R1B, PPP2R2A, PPP2R2B, PPP2R5A, PRKAR1A, PRKCZ, PRKRA, PRM1, PRM2, PRMT2IP, PROCA1, PRSS37, PSD, PSMD3, PSMD6, PTDSS2, PTEN, PTK7, PTP4A1, PTPMT1, PTPRD, PURA, PYURF, RAB11FIP5, RAB13, RAB1A, RAB35, RAB3C, RAB3IP, RAC3, RACK1, RANBP2, RANBP9, RANGAP1, RAPGEF6, RBBP6, RBM15B, RBM7, RERE, RFX1, RGPD3, RGS22, RHEB, RILPL2, RIMKLB, RIOK3, RIPOR1, RNASE11, RNASE3, RNF103, RNF11, RNF138, RNF148, RNF19A, RNF212, RNF32, RNF38, RNFT2, RPL10, RPL13A, RPL14, RPL18, RPL21, RPL26, RPL29, RPL3, RPL30, RPL31, RPL34, RPL35A, RPL37, RPL37A, RPL6, RPL7A, RPL8, RPLP0, RPLP1, RPRD1A, RPS14, RPS15A, RPS17, RPS18, RPS2, RPS20, RPS28, RPS29, RPS3, RPS3A, RPS4X, RPS6, RPS8, RSRC2, RTN4, RTP5, S100A7A, SACK1C, SARAF, SAXO5, SCRT1, SEMG1, SEPTIN3, SERPINB6, SETD9, SF1, SH3GL3, SHOC2, SHOX2, SIPA1L1, SKAP2, SKP1, SLAIN2, SLC17A7, SLC25A22, SLC25A39, SLC25A41, SLC25A46, SLC2A8, SLC37A1, SLC38A2, SLC38A7, SLC3A2, SLC43A1, SLC67A1, SLC71A1, SLC9A1, SLFNL1, SMAD2, SMC2, SMCP, SMIM47, SMKR1, SMYD4, SNTG1, SNX13, SNX16, SORBS3, SPAG17, SPANXD, SPANXN2, SPANXN5, SPATA18, SPATA3, SPATA32, SPATC1L, SPCS1, SPDYA, SPHK2, SPIRE1, SPMIP3, SPMIP4, SPMIP5, SPMIP8, SPPL2B, SPTBN2, SPZ1, SREK1IP1, SRP54, SRPK1, SRPK2, SRRM5, SRSF7, SSUH2, ST13, ST7L, ST8SIA2, STARD10, STARD9, STK32C, STK33, STOML2, STOX2, STT3B, SUMO2, SYNCRIP, SYS1, TADA2A, TAF10, TAPT1, TBKBP1, TCEA1, TCF7L2, TCP11, TDRP, TEX26, TEX38, TEX44, THAP6, TIGAR, TIPE1, TLK2, TMA7, TMCO2, TMCO5A, TMED5, TMEM107, TMEM139, TMEM229B, TMEM259, TMEM260, TMEM31, TMF1, TMSB4X, TNKS, TNP1, TNP2, TOGARAM2, TP53I11, TPCN1, TPD52L3, TPGS2, TPP2, TPPP2, TPPP3, TPT1, TRA2A, TRA2B, TRABD, TRABD2A, TRAPPC6A, TRIM11, TRMT5, TSPAN1, TSPAN15, TSPAN16, TSPAN6, TSPYL2, TSPYL5, TSSK1B, TSSK2, TSSK6, TTC7A, TTLL1, TTLL10, TUBB4B, TUBG1, TUT7, TXNDC2, UBA5, UBA52, UBAC1, UBE2D2, UBE2N, UGT1A6, UNC119B, UQCRB, USP2, USP25, USP3, USPL1, VARS1, VCF1, VGLL3, VMAC, VN1R2, VRK3, VTI1B, VWA3B, WASF1, WBP2NL, WDR20, WDR37, WDR55, WRNIP1, WTIP, XPNPEP3, YIPF3, YPEL5, YTHDC1, ZBED11, ZBTB47, ZC3H14, ZC3H15, ZDHHC19, ZDHHC3, ZFAND3, ZFAND4, ZFP36L1, ZFYVE28, ZMYM2, ZNF160, ZNF217, ZNF24, ZNF385A, ZNF445, ZNF513, ZNF546, ZNF646, ZNF683, ZNF706, ZNF71, ZNF98, ZNHIT2, ZP3, ZSWIM9, ZZEF1
Column: 41525_2020_117_MOESM6_ESM.xlsx-DEG_List_ASDvsCtrls_filt_set-Unnamed_0
Caption: (Wilcoxon rank-sum test, see “Methods”), finding 1000 DEGs to have a significant q-value < 0.0**5**  Supplementary Data 5

Genes (660): ABHD1, ABHD2, ACE, ACRBP, ACSBG2, ACTL10, ACTL7A, ACTL7B, ADAMTS13, ADD1, ADO, ADRM1, AGPAT1, AGPAT2, AJM1, AKAP1, AKAP4, AKR1E2, ALKBH7, ANKRD13B, ANKRD28, ANKRD9, ANXA6, APLP1, AQP5, ARAP1, ARF1, ARHGAP33, ARHGAP35, ARHGAP45, ARIH1, ARL2, ARPP19, ASAP1, ASGR1, ASXL1, ATG3, ATP1A3, AURKAIP1, BAG1, BAG5, BAP1, BOD1L2, BPIFA3, BRD2, BRD4, BRK1, BRPF3, BSCL2, BSDC1, BTBD6, BUD23, C10orf62, C11orf71, C16orf82, C20orf144, C20orf173, C22orf42, C3orf18, C3orf22, CA2, CABS1, CABYR, CACFD1, CALCOCO1, CALCOCO2, CALM3, CALR3, CAMTA2, CAPZA3, CAPZB, CARHSP1, CARM1, CAST, CATSPERZ, CCDC136, CCDC159, CCDC169, CCDC196, CCDC54, CCDC9, CCDC91, CCHCR1, CCNT1, CCNY, CD163L1, CDC34, CDC37, CDIP1, CDK11A, CDK11B, CDK2AP1, CDRT4, CDV3, CEMP1, CEP112, CEP43, CFAP276, CFAP97D1, CFL1, CHD2, CHD5, CHMP1A, CIB1, CIMAP1D, CITED4, CKB, CLASRP, CLCN6, CLEC3B, CLIP3, CLK3, CLMN, CLPB, CNN1, COL11A2, COL25A1, COL2A1, COL7A1, COL9A1, COL9A3, CPAP, CPEB3, CPLX2, CPT1B, CPTP, CRAT, CREB3, CRIP2, CRISP2, CSNK1D, CSNK1E, CSNK1G2, CSNK2A2, CTNS, CTXN1, CUL3, CWC25, CXCL16, CXXC1, CYB5D1, CYSTM1, CYTH2, DACT3, DBN1, DCAF1, DCUN1D1, DDA1, DDAH2, DDRGK1, DDX3X, DDX3Y, DDX4, DDX5, DENND1A, DERL3, DGCR6, DGCR6L, DHX36, DMWD, DNAAF3, DNAJA4, DNAJB7, DNAJB8, DNAJC18, DNAJC4, DNM2, DNPEP, DPM1, DPP7, DRICH1, DUSP15, DYNLL1, DYNLL2, DYRK1B, DYRK4, E4F1, EAF1, EEF1D, EFHD2, EGLN2, EGR3, EHD1, EIF1, EIF3A, EIF4G1, EIF4G2, EIF4G3, EIF4H, EIF5A, ELOB, ELOF1, ELOVL5, EMC10, EML2, ENO1, EPB41L3, EPN1, ERGIC3, ESPN, ETNK2, ETV2, EVI5L, EVX2, FAM209A, FAM209B, FAM229B, FAM241B, FAM53C, FAM76A, FARP2, FBRS, FBXO24, FBXO34, FBXO7, FBXW5, FGFR3, FHIT, FILIP1L, FKBP7, FKBP8, FNDC4, FOSB, FOXJ1, FOXP4, FSCN3, FUS, FUZ, FXR1, GABARAPL1, GAPDH, GAPDHS, GARIN1B, GARIN6, GGNBP2, GIGYF2, GLUL, GNAS, GNB2, GORASP1, GPATCH2L, GPI, GPR137, GPR18, GPX4, GRINA, GSG1, GTF2F1, GTSF1L, H1-7, H2AJ, H3-3B, H3-5, HABP4, HAGH, HAPSTR1, HCN4, HDAC11, HDGF, HDLBP, HEMGN, HGS, HIPK1, HK1, HK2, HMGB4, HNRNPA2B1, HNRNPH1, HNRNPL, HNRNPU, HOOK1, HPCA, HSD3B7, HSF2BP, HSP90AB1, HSPA1L, HSPA4L, HSPH1, HYOU1, ICA1, IFRD2, IGSF9, ILRUN, IQCE, IRF1, ISG20L2, ISLR2, IZUMO4, JRKL, JUND, JUP, KAT8, KHDRBS3, KIF17, KIF1C, KIF21B, KIF2C, KIF5C, KIFC3, KLHDC3, KNSTRN, KRT15, KXD1, LASP1, LELP1, LENG8, LIAT1, LMBR1L, LMNB2, LMNTD2, LPIN1, LRCH4, LRRC71, LRTOMT, LSM14B, LTAP1, MAD2L2, MAFG, MAP1LC3A, MAP2K2, MAP4, MAP7D1, MAPK15, MAPK3, MAPK8IP3, MCFD2, MCL1, MCRIP1, MDK, MEA1, MED15, MED25, MEIS3, METAP1, METTL17, MEX3B, MEX3C, MEX3D, MFAP3L, MICOS13, MIDN, MIEF1, MIF, MLF1, MORC2, MORN3, MOSPD3, MPC2, MPP2, MRC2, MROH7, MRPS18B, MRTFA, MS4A14, MSI1, MUS81, MVK, MYH7B, MYH9, MYL6B, NBR1, NDEL1, NDUFA13, NDUFB6, NFIC, NFKBIB, NFYA, NOAZFP, NOLC1, NOS3, NRARP, NRBP1, NRDC, NSD2, NSUN4, NUMA1, NUMBL, NUP98, OAZ3, ODC1, ODF1, ODF2, OGA, OPLAH, ORMDL3, P2RX3, PABPN1, PAFAH1B1, PAOX, PAQR7, PARD6A, PBXIP1, PCBP4, PCCB, PCGF1, PCP2, PCSK4, PCYT2, PDE4A, PDXDC1, PDXK, PDZD8, PEG3, PER1, PEX5, PFN3, PGAM2, PGAP6, PGBDF, PGK2, PGP, PGRMC2, PHC2, PHETA1, PHF1, PHF10, PHF7, PHKG2, PHOSPHO1, PICK1, PIN1, PKM, PLBD2, POLB, PPDPF, PPM1A, PPM1G, PPM1J, PPM1M, PPP1R11, PPP1R2C, PPP6R1, PRKAR1A, PRKCSH, PRKCZ, PRM1, PRM2, PRM3, PROCA1, PRR30, PRSS37, PSD, PSME3, PSMF1, PTK7, PTOV1, PTP4A1, PWWP2B, QKI, RAB11FIP4, RAB11FIP5, RAB1A, RAB3IP, RAD21, RAD23B, RANBP1, RANGAP1, RARA, RBBP6, RBM8A, RBPMS, RCC1, REEP6, RERE, REXO1, RFX1, RFX4, RGS22, RIMS1, RND2, RNF133, RNF138, RNF148, RNF151, RNF168, RNF38, RNF44, RPRD1A, RRBP1, RSPH1, RSRC2, RTN4, RUNDC3A, SACK1F, SAMD4A, SARAF, SAXO4, SBNO2, SCMH1, SCNN1D, SCP2D1, SEC14L1, SEPTIN10, SEPTIN5, SETD3, SF1, SF3A1, SF3A2, SF3B5, SGF29, SGSM2, SGTA, SH3BP2, SH3GL3, SHARPIN, SIRT2, SLAIN2, SLC25A22, SLC25A41, SLC38A7, SLC39A13, SLC66A2, SLC67A1, SLFNL1, SMARCB1, SMARCC1, SMCP, SNRPF, SOCS1, SORBS3, SPACA4, SPAG4, SPAG9, SPANXN5, SPATA12, SPATA18, SPATA20, SPATA3, SPATA6, SPATC1, SPEM1, SPEM2, SPINDOC, SPMIP5, SPTBN2, SRPK2, SRRM1, SRRM5, SRSF2, SRSF3, SRSF5, SRSF7, SSX2IP, ST6GALNAC2, STARD10, STK35, STMN1, STOML2, STPG3, STRN4, STX5, TAF10, TBL3, TBX1, TCEA2, TCP11, TDRP, TEAD2, TEKT2, TEKTIP1, TENT5C, TESK1, TEX35, TEX38, TEX44, TIMM13, TIPE1, TLE3, TLE4, TMBIM6, TMCO2, TMEM120A, TMEM190, TMEM259, TMEM31, TNFAIP2, TNFRSF21, TNP1, TOB1, TOM1, TP53I11, TP53INP2, TPD52L3, TPGS2, TPI1, TPPP2, TPPP3, TRA2A, TRAPPC5, TRIM17, TRIM28, TRIM36, TRIM46, TRMT2A, TRMT5, TSKS, TSPAN1, TSPAN15, TSPAN16, TSPAN6, TSPYL5, TSSK1B, TSSK2, TSSK3, TSSK6, TTBK2, TTC7A, TTLL10, TUT7, TXNDC2, UBA52, UBAP2, UBAP2L, UBB, UBC, UBE2N, UBE2R2, UBL4B, UBQLN3, UBQLNL, UBTD2, UBXN6, UQCRB, USP2, USP25, VARS1, VCF1, VRK3, VWA3B, WASF1, WASHC3, WBP2, WBP2NL, WDR1, WDR37, WDR91, YJEFN3, YPEL5, YTHDC1, YWHAG, YY1AP1, ZBTB1, ZBTB47, ZC3H18, ZDHHC19, ZDHHC3, ZFAND3, ZFAND6, ZFP91, ZFTRAF1, ZIM2, ZMIZ2, ZMYND10, ZMYND15, ZNF428, ZNF513, ZNF683, ZNF706, ZNHIT2, ZRANB1
Column: 41525_2020_117_MOESM3_ESM.xlsx-Sheet1-Published_sperm_RNA_RPKM_50_Sendler_2012_doi_10_1093_nar_gkt132
Caption: set of genes that were expressed in at least 500 cells in our samples (**2**)  Supplementary Data 2

Genes (1880): AACS, AASDHPPT, ABCB9, ABHD1, ABHD16B, ABHD2, ABHD8, ACAA2, ACAP1, ACAT1, ACAT2, ACE, ACP1, ACSBG2, ACSL1, ACSM3, ACSS1, ACTL10, ACTL7A, ACTL7B, ACTL9, ACTR6, ACTRT2, ADAM20, ADAM21, ADAM7, ADAMTSL1, ADD1, ADGRG1, ADIG, ADIPOR1, ADO, ADPGK, ADRM1, ADSL, ADSS2, ADTRP, AFAP1, AGAP1, AGBL5, AGFG1, AGPAT1, AGPAT2, AHCY, AHI1, AJM1, AK1, AK2, AK6, AK8, AK9, AKAP1, AKAP12, AKAP13, AKAP19, AKAP4, AKIRIN2, AKNAD1, AKT3, ALDH1L1, ALDOA, ALKBH7, ALLC, ALMS1, AMFR, AMN1, AMZ2, ANAPC11, ANKMY1, ANKRD12, ANKRD13A, ANKRD13B, ANKRD28, ANKRD30A, ANKRD36, ANKRD36C, ANKRD53, ANKRD9, ANO2, ANP32B, ANXA2, AOC2, AOPEP, AP2B1, AP2M1, AP3S1, AP5M1, APLF, APOE, APOL6, AQP5, ARAP1, ARF1, ARHGAP19, ARHGAP26, ARHGAP28, ARHGAP35, ARHGAP5, ARHGEF7, ARID2, ARID4B, ARL2, ARL4A, ARL4C, ARL6IP4, ARMC3, ARMC9, ARPP19, ARSA, ASAP1, ASB17, ASB5, ASCC1, ASGR1, ASH1L, ASNS, ATAD1, ATAD2, ATAD2B, ATF3, ATF5, ATF7, ATF7IP, ATG2B, ATG3, ATL3, ATMIN, ATP1A3, ATP1B3, ATP2B4, ATP5MC3, ATP5MJ, ATP6V0A1, ATP6V1A, ATP6V1E2, ATP6V1F, ATP7B, ATPAF1, ATXN1L, ATXN7, AURKAIP1, AVPI1, AXDND1, AZIN1, AZIN2, B3GALT4, BACE1, BACH1, BAD, BAG1, BAG5, BAG6, BAIAP2, BAZ1A, BAZ1B, BAZ2A, BBC3, BBLN, BBX, BCL2L14, BDH1, BDP1, BHLHE40, BLCAP, BMERB1, BNC1, BOD1L2, BPIFA3, BPTF, BRAP, BRD2, BRD4, BRDT, BRI3BP, BRK1, BRWD1, BSCL2, BSDC1, BSG, BTBD6, BUD23, BZW1, C10orf53, C10orf62, C10orf90, C11orf68, C11orf71, C12orf75, C16orf78, C16orf82, C16orf90, C18orf32, C1orf105, C1orf159, C1orf94, C20orf141, C20orf144, C21orf91, C22orf23, C22orf42, C2CD5, C3, C3orf22, C5orf52, C6orf120, C6orf62, C9orf153, C9orf50, CA11, CA2, CABS1, CABYR, CACNA1H, CALCOCO1, CALCOCO2, CALM2, CALM3, CAMLG, CAMTA2, CANX, CAPN2, CAPN3, CAPNS1, CAPZA3, CAPZB, CARD8, CARHSP1, CARM1, CARS2, CAST, CATSPERZ, CBLN1, CCDC126, CCDC136, CCDC157, CCDC158, CCDC159, CCDC169, CCDC186, CCDC187, CCDC188, CCDC191, CCDC197, CCDC39, CCDC54, CCDC57, CCDC66, CCDC7, CCDC70, CCDC74A, CCDC80, CCDC83, CCDC88A, CCDC9, CCDC91, CCDC92, CCHCR1, CCL14, CCNY, CCPG1, CCSER1, CCSER2, CCT2, CD37, CDADC1, CDC34, CDC37, CDC42BPA, CDC42SE1, CDH23, CDH5, CDHR2, CDIP1, CDIPT, CDK19, CDKL3, CDKN1C, CDNF, CDRT4, CDS2, CDV3, CENPK, CENPU, CEP112, CEP152, CEP162, CEP164, CEP170, CEP192, CEP20, CEP295, CEP350, CEP43, CEP57, CEP76, CEP85L, CERS1, CFAP157, CFAP210, CFAP221, CFAP276, CFAP410, CFAP44, CFAP53, CFAP68, CFAP91, CFAP97D1, CFL1, CHCHD2, CHD1, CHD2, CHD4, CHD5, CHIC2, CHID1, CHMP1A, CHPT1, CHRNE, CIB1, CIB2, CIBAR1, CIMAP1B, CIMAP1D, CIMIP2A, CIMIP2C, CIRBP, CITED4, CKAP5, CKB, CLCN3, CLDND2, CLEC16A, CLEC2D, CLIC5, CLIP3, CLIP4, CLK3, CLK4, CLMN, CLPB, CLPX, CLU, CMTM2, CMTR2, CNKSR3, CNOT8, CNPY3, CNTN2, CNTN4, COA8, COL9A1, COL9A3, COPS5, COQ8B, COX4I1, COX7A2, COX7C, COX8C, CPA5, CPAP, CPEB3, CPS1, CPTP, CRACD, CRADD, CRAMP1, CRAT, CREB3, CREB3L2, CREBBP, CREM, CRIP2, CRISP1, CRISP2, CRLS1, CSNK1D, CSNK1G2, CSNK2A2, CSPP1, CSRNP3, CSTL1, CTAGE1, CTDSP2, CTNNA2, CTNS, CTSA, CTSF, CTXN1, CUL1, CUL2, CUL3, CXCL16, CYB5R2, CYB5R4, CYBC1, CYC1, CYLC2, CYP17A1, CYP4A11, CYP4A22, CYTH2, DAG1, DALRD3, DBI, DBN1, DCAF1, DCAF10, DCAF5, DCC, DCUN1D1, DCUN1D4, DDA1, DDI1, DDRGK1, DDX20, DDX3X, DDX3Y, DDX4, DDX49, DDX5, DEF6, DERL3, DES, DGAT1, DGCR6, DGCR6L, DGCR8, DHDDS, DHRS13, DHRS9, DHX36, DHX57, DHX8, DHX9, DIS3, DKKL1, DMWD, DNAAF3, DNAH14, DNAJA4, DNAJB4, DNAJB7, DNAJB8, DNAJC10, DNAJC18, DNAJC24, DNAJC4, DNASE1, DNM1L, DNM2, DNPEP, DPH3, DPM1, DPP3, DPP6, DPP7, DPY19L1, DPYD, DPYSL5, DRC11, DRC5, DRC9, DRD3, DRICH1, DSE, DUS1L, DUS2, DUSP15, DUSP18, DUSP21, DUSP3, DUSP4, DXO, DYNC2I1, DYNC2I2, DYNLL1, DYNLL2, DYNLT3, DYRK1B, DYRK4, DZIP1, E2F4, EAF1, ECRG4, EDF1, EDNRB, EDRF1, EEF1A1, EEF1D, EFCAB11, EFCAB12, EFCAB13, EFCAB14, EFCAB6, EFHD2, EGLN2, EHBP1, EHD1, EHMT2, EIF1, EIF2B4, EIF3A, EIF3G, EIF4E, EIF4E2, EIF4EBP2, EIF4ENIF1, EIF4G1, EIF4G2, EIF4G3, EIF4H, EIF5, EIF5A, EIF5A2, ELOB, ELOF1, ELOVL6, ELP5, EMC10, ENO1, EPAS1, EPB41L2, EPB41L3, EPHA10, EPHB3, EPN1, EPN3, EPS15, EPS8L3, EQTN, ERC1, ERCC4, ERGIC3, ERI3, ERICH2, ERICH3, ERLN, ESPN, ESRP2, ESS2, ETNK2, ETV2, EVI5L, EVX1, EVX2, EXOSC4, FAAH, FAAP20, FAM120B, FAM135A, FAM135B, FAM153A, FAM161A, FAM174C, FAM186A, FAM187B, FAM209A, FAM209B, FAM217A, FAM219A, FAM220A, FAM222B, FAM229A, FAM229B, FAM234A, FAM241B, FAM53C, FAM76B, FAM81B, FAM89B, FANCD2OS, FANCM, FANK1, FAR1, FARP2, FAU, FBF1, FBL, FBRS, FBXL13, FBXL14, FBXO24, FBXO34, FBXO7, FBXW2, FBXW5, FDXACB1, FEM1C, FER, FGD2, FGD4, FHAD1, FIBP, FILIP1L, FIS1, FKBP3, FKBP7, FKBP8, FLOT1, FLT1, FNDC10, FNDC11, FNDC4, FNDC8, FOSB, FOXJ1, FOXK1, FOXP4, FRAT1, FRMD6, FSCB, FSCN1, FSCN3, FSTL4, FTH1, FTL, FUNDC2, FUS, FUT8, FUZ, FXR1, G2E3, G3BP2, GABARAPL1, GAD1, GALNTL5, GAPDH, GAPDHS, GARIN1A, GARIN1B, GARIN2, GARIN3, GARIN4, GARIN6, GAS2L1, GDPD3, GDPD5, GET1, GET3, GFUS, GGN, GGNBP2, GGPS1, GHITM, GIGYF2, GINM1, GIT1, GKAP1, GLRX2, GLT1D1, GLUL, GMFG, GNAI2, GNAS, GNB1, GNG3, GNL1, GOLGA6L10, GOLGA6L2, GORASP1, GORASP2, GOSR1, GPATCH2L, GPI, GPR108, GPR135, GPR137, GPR18, GPR85, GPX1, GPX4, GRB10, GRID2, GRINA, GRK6, GSG1, GSPT2, GSTCD, GSTM3, GSTO1, GSTZ1, GTF2A2, GTF2F1, GTF3C2, GTSF1, GTSF1L, GUCA1A, GUK1, GYG1, H1-10, H1-7, H2AC11, H2AJ, H3-3B, HABP4, HAPSTR1, HBB, HBP1, HBZ, HCN4, HDAC11, HDAC2, HDAC4, HDLBP, HEMGN, HERC4, HERPUD2, HGS, HIBCH, HIC2, HINT1, HIP1, HIPK1, HK1, HK2, HM13, HMCN2, HMGB4, HMGN1, HMGXB4, HNRNPA1, HNRNPA2B1, HNRNPH1, HNRNPL, HNRNPR, HNRNPU, HNRNPUL1, HOOK1, HOOK3, HOXC6, HPCA, HSF5, HSP90AA1, HSP90AB1, HSPA1A, HSPA1L, HSPA4L, HSPB6, HSPB7, HSPB9, HSPH1, HYAL1, HYAL3, HYOU1, ICA1, IDH3G, IFNGR2, IFRD1, IGLL1, IL11RA, IL13, IL17B, IL6R, ILRUN, INCA1, INKA2, INPP1, INPP5B, INPP5K, INTS1, INTS11, IPO13, IPO5, IQCE, IQCF3, IQCN, IQUB, IRF1, IRGC, ISCU, ISG20L2, ISLR2, ITCH, ITFG2, ITGB3BP, ITPKA, IZUMO4, JMJD8, JPT1, JRKL, JUND, JUP, KANK1, KASH5, KATNA1, KATNBL1, KCMF1, KCNMA1, KCNV2, KDM2B, KDM3A, KDM5A, KDM5B, KHDRBS3, KIAA0586, KIAA1217, KIAA2013, KIF16B, KIF17, KIF1C, KIF21B, KIF27, KIF2C, KIF3B, KIF5C, KIFAP3, KIFC3, KLF9, KLHDC3, KLHL10, KLHL12, KLK13, KLK5, KMO, KMT2E, KNSTRN, KNTC1, KPNA2, KRT15, KRTCAP3, KRTDAP, KTN1, KXD1, LAMP1, LAPTM4A, LARP1B, LCA5L, LCP1, LDLRAD4, LELP1, LENG8, LHPP, LHX2, LIAT1, LIF, LIMA1, LIMD2, LMBR1L, LMF2, LMNTD2, LMX1A, LOXHD1, LPAR6, LPIN1, LRCH4, LRFN4, LRRC27, LRRC49, LRRC52, LRRC56, LRRC71, LRRC8B, LRRC9, LRRD1, LRRFIP2, LRRIQ1, LRTM3, LRTOMT, LSM14B, LSMEM2, LTAP1, LTBP2, LTN1, LTV1, LUZP1, LYL1, LYLDT1, LYPD4, LYPLA1, LYRM1, LYSMD2, LZTS2, MAD1L1, MAD2L2, MAEL, MAFG, MALSU1, MAML3, MAN1A2, MAP1LC3A, MAP1LC3B, MAP1S, MAP2K2, MAP3K19, MAP3K7CL, MAP4K3, MAP6, MAP7D1, MAPK10, MAPK13, MAPK3, MAPK6, MAPK8IP3, MAPKAP1, MARCHF10, MARCHF2, MARCKS, MARCKSL1, MAST2, MAT2A, MATCAP1, MBTD1, MCL1, MCM6, MCRIP1, MCRIP2, MDK, MDM4, MEAF6, MED13, MED25, MED26, MED30, MEIOC, MEIS1, MEIS3, MEST, METAP1, METRN, METTL22, METTL26, MEX3B, MEX3C, MEX3D, MFAP3L, MFF, MGAT3, MGAT4C, MGRN1, MGST3, MIB2, MICOS10, MICOS13, MIDN, MIEF1, MIF, MIPOL1, MIS12, MISFA, MKRN1, MKRN2, MLF1, MLST8, MNT, MOGS, MORC1, MORF4L1, MORN2, MORN3, MOSPD3, MPC2, MPHOSPH9, MPPE1, MRC2, MRFAP1, MRGBP, MRLN, MROH7, MRPL28, MRPL4, MRPL9, MRPS12, MRPS15, MRPS21, MRPS25, MRPS7, MS4A14, MSMB, MSMP, MT-ATP6, MT-CO1, MT-CO2, MT-CO3, MT-CYB, MT-ND1, MT-ND2, MT-ND3, MT-ND4, MT2A, MTFR1, MTFR1L, MTMR2, MTPAP, MTURN, MTX1, MTX2, MUC1, MYCBPAP, MYH11, MYH7B, MYH9, MYL12B, MYL6B, MYO19, MYO9A, MZT2B, N4BP2L2, NAA38, NABP2, NACC2, NADK2, NAP1L1, NAP1L4, NBR1, NCLN, NDEL1, NDFIP2, NDUFA11, NDUFA13, NDUFA3, NDUFA9, NDUFAF3, NDUFAF8, NDUFB6, NDUFS7, NDUFS8, NECAP2, NECTIN3, NEK1, NEK11, NELFE, NEURL1, NFIB, NFIC, NFIL3, NFIX, NFKBIB, NFYA, NGLY1, NIPBL, NLK, NNAT, NOAZFP, NOL4L, NOL8, NOLC1, NOSIP, NPHS2, NPIPB15, NPIPB7, NPTX1, NR2C2, NRARP, NRBP1, NRDC, NRDE2, NRM, NRXN3, NSD2, NSUN4, NT5C1B, NTMT1, NUBP2, NUCB2, NUMBL, NUP155, NUP210, NUP35, NUP50, NUP62, NUP98, NUPR2, OARD1, OAZ1, OAZ3, OBSL1, ODC1, ODF1, ODF2, OGA, OGFOD2, OLFM2, OPLAH, OPTN, OR2H1, OR4M1, ORMDL3, OSBP2, OSBPL10, OSER1, OSGIN1, OTUD4, OVOL1, OXCT2, OXR1, P4HTM, PACS2, PAFAH1B1, PAIP2, PAK2, PAOX, PAQR3, PAQR7, PAQR9, PARD6A, PARP6, PBXIP1, PCBP4, PCF11, PCGF1, PCGF5, PCNA, PCP2, PCSK1N, PCSK4, PCYT2, PDCD5, PDE1A, PDE4A, PDSS2, PDXDC1, PDXK, PDZD8, PEDS1, PEG3, PELP1, PER1, PEX10, PFDN5, PFN2, PFN3, PGAM2, PGAP2, PGAP6, PGBDF, PGK2, PGP, PGRMC2, PHC2, PHETA2, PHF1, PHF10, PHF2, PHF20, PHF7, PHKB, PHKG2, PHLDB1, PHOSPHO1, PHPT1, PHYHIPL, PI16, PIAS2, PIBF1, PICK1, PIGF, PIGQ, PIGT, PIN1, PINK1, PITPNM1, PITRM1, PIWIL3, PJA1, PKD1, PKM, PLAGL2, PLBD2, PLEKHA1, PLEKHA3, PLEKHJ1, PLSCR2, PMFBP1, PMS1, PNOC, PNPLA6, PODXL2, POFUT4, POLB, POLD2, POLDIP2, POLR1D, POLR1H, POLR2D, POLR2I, POLR2L, POLR3H, POMC, POMZP3, POPDC1, POU2AF3, POU6F1, PPDPF, PPM1A, PPM1G, PPM1J, PPP1CB, PPP1R11, PPP1R12B, PPP1R36, PPP1R3E, PPP2R1B, PPP2R2A, PPP2R2B, PPP2R5A, PPP2R5C, PRADC1, PRDX5, PRH1, PRICKLE1, PRICKLE3, PRKCD, PRKCE, PRKCZ, PRKD3, PRKRA, PRM1, PRM2, PRM3, PRMT2IP, PROCA1, PRPH, PRR30, PRRC2C, PRRX1, PRSS21, PRSS37, PRSS54, PSD, PSMA4, PSMD3, PSMD6, PSMD8, PSMF1, PSMG2, PSORS1C1, PTDSS2, PTGES3L, PTK7, PTOV1, PTP4A1, PTPMT1, PTPRD, PTTG1IP, PURA, PYURF, QKI, RAB11FIP4, RAB11FIP5, RAB14, RAB1A, RAB35, RAB3C, RAB3GAP1, RAB3IP, RAB8B, RABAC1, RABGAP1L, RABIF, RABL6, RACK1, RAD21, RAD23B, RAD51AP1, RAI14, RALGPS2, RANBP1, RANBP2, RANBP9, RANGAP1, RANGRF, RAP1GDS1, RARA, RASSF8, RBBP6, RBCK1, RBL2, RBM15B, RBM5, RBM7, RBM8A, RBMXL2, RCC1, RCOR3, REEP6, RERE, RETREG1, RETREG2, RETREG3, REXO1, RFX1, RGS22, RHBDD2, RHEB, RHOC, RIMKLB, RIMS1, RIOK3, RMND5B, RNASE11, RNASE3, RND2, RNF103, RNF11, RNF133, RNF138, RNF139, RNF141, RNF148, RNF151, RNF167, RNF168, RNF181, RNF19A, RNF212, RNF216, RNF32, RNF38, RNF40, RNF44, RNF7, RNFT2, RPAIN, RPL10, RPL10A, RPL11, RPL12, RPL13, RPL13A, RPL14, RPL15, RPL18, RPL18A, RPL19, RPL21, RPL23, RPL23A, RPL24, RPL26, RPL27A, RPL28, RPL29, RPL3, RPL30, RPL31, RPL32, RPL34, RPL35, RPL35A, RPL36, RPL37, RPL37A, RPL38, RPL4, RPL41, RPL5, RPL6, RPL7, RPL7A, RPL8, RPL9, RPLP0, RPLP1, RPLP2, RPRD1A, RPS11, RPS12, RPS13, RPS14, RPS15, RPS15A, RPS16, RPS17, RPS18, RPS19, RPS2, RPS20, RPS23, RPS24, RPS25, RPS26, RPS27, RPS27A, RPS28, RPS29, RPS3, RPS3A, RPS4X, RPS5, RPS6, RPS6KA2, RPS6KB2, RPS6KC1, RPS7, RPS8, RPS9, RRM1, RSBN1L, RSF1, RSPH10B, RSRC2, RTN4, RUNDC3A, RUNX2, RUVBL2, S100A10, S100A7A, S1PR2, SACK1C, SACK1F, SAMD4A, SARAF, SAXO4, SAXO5, SBF1, SCAF11, SCAND1, SCAPER, SCRT1, SDCCAG8, SEC14L1, SEC14L5, SECISBP2, SELENOK, SELENOM, SELENOO, SEMG1, SENP6, SEPTIN10, SEPTIN3, SEPTIN4, SEPTIN5, SEPTIN7, SERF2, SERINC3, SERPINA5, SERPINB6, SESN1, SESN3, SETD2, SETD9, SETDB1, SF1, SF3A1, SF3A2, SF3B5, SFPQ, SFT2D2, SGSM2, SH3BGRL3, SH3GL3, SH3PXD2A, SH3RF2, SHARPIN, SHOC2, SIL1, SIPA1L1, SIPA1L3, SIRT2, SKAP2, SKIL, SKP1, SLAIN2, SLC12A2, SLC22A23, SLC25A1, SLC25A10, SLC25A22, SLC25A28, SLC25A37, SLC25A39, SLC25A41, SLC25A46, SLC2A8, SLC30A3, SLC35A4, SLC37A1, SLC38A10, SLC38A2, SLC38A6, SLC38A7, SLC39A13, SLC44A2, SLC4A8, SLC5A2, SLC66A2, SLC67A1, SLC71A1, SLFNL1, SLTM, SMAD1, SMAD2, SMARCC1, SMC6, SMCP, SMG7, SMG9, SMIM47, SMKR1, SMPD1, SMPD2, SNRPF, SNRPN, SNU13, SNX13, SNX16, SOCS1, SOCS7, SOD1, SORBS3, SOX6, SPACA3, SPACA4, SPAG16, SPAG17, SPAG9, SPAM1, SPANXB1, SPANXD, SPANXN5, SPATA12, SPATA17, SPATA18, SPATA20, SPATA22, SPATA24, SPATA3, SPATA31H1, SPATA32, SPATA33, SPATA6, SPATA7, SPATC1, SPATC1L, SPCS1, SPECC1, SPEM1, SPEM2, SPHK2, SPINK2, SPIRE1, SPMIP10, SPMIP4, SPMIP5, SPMIP6, SPMIP8, SPMIP9, SPPL2B, SPPL2C, SPSB4, SPTBN2, SPZ1, SRP14, SRP54, SRPK1, SRPK2, SRRM1, SRRM3, SRRM5, SRSF2, SRSF3, SRSF5, SRSF7, SSR4, SSUH2, SSX2IP, ST13, ST6GALNAC2, ST7L, STAM2, STARD10, STARD9, STAT4, STIP1, STK11, STK32C, STK33, STK35, STK40, STMN1, STMP1, STOML2, STOX2, STPG1, STPG3, STRBP, STRN4, STT3B, SUCLA2, SUGP2, SUMO2, SURF1, SURF2, SVIP, SWI5, SYNCRIP, SYNGR1, SYNPO, SYS1, TADA2A, TAF10, TAF5L, TAF9, TAFA2, TAPT1, TARS1, TAX1BP1, TBATA, TBC1D10B, TBC1D7, TBKBP1, TBL2, TBX1, TCEA2, TCP1, TCP10L, TCP11, TDRD15, TDRP, TECR, TEKT2, TEKT3, TEKTIP1, TENT5C, TESK1, TEX2, TEX22, TEX26, TEX264, TEX35, TEX38, TEX44, TEX46, THAP2, THAP5, THBS3, TIGAR, TIMM13, TIMM50, TIMP2, TIPE1, TLE3, TLE4, TLK2, TMA7, TMBIM6, TMCO2, TMCO5A, TMED10, TMED3, TMED5, TMEM102, TMEM107, TMEM120A, TMEM139, TMEM147, TMEM160, TMEM190, TMEM191B, TMEM191C, TMEM205, TMEM210, TMEM215, TMEM219, TMEM229B, TMEM259, TMEM260, TMEM31, TMEM38B, TMEM53, TMEM63B, TMEM91, TMF1, TMSB4X, TMX4, TNFAIP2, TNFRSF21, TNKS, TNP1, TNP2, TOB1, TOGARAM2, TOLLIP, TOM1L1, TOR1AIP1, TP53I11, TP53INP2, TP53TG5, TPCN1, TPD52L3, TPGS2, TPI1, TPP2, TPPP2, TPPP3, TPT1, TRA2B, TRABD, TRAM1, TRAPPC2L, TRAPPC6A, TRAPPC8, TRAPPC9, TRDN, TREH, TRIM11, TRIM17, TRIM28, TRIM36, TRIM59, TRIP12, TRIR, TRMT2A, TRMT5, TSACC, TSC22D1, TSGA10, TSKS, TSPAN1, TSPAN16, TSPAN6, TSPYL5, TSSC4, TSSK1B, TSSK2, TSSK3, TSSK6, TTBK2, TTC16, TTC3, TTC39A, TTC7A, TTLL1, TTLL10, TTLL5, TTLL6, TUBB4B, TUBGCP4, TUFM, TUG1, TULP4, TUSC2, TUT1, TUT7, TXNDC17, TXNDC2, U2AF2, UBA5, UBA52, UBAC1, UBALD1, UBAP2, UBB, UBC, UBE2D2, UBE2D3, UBE2G1, UBE2K, UBE2N, UBE2R2, UBE2U, UBE4A, UBL4B, UBN1, UBN2, UBQLN3, UBQLNL, UBTD2, UBXN4, UBXN6, UFC1, UGGT2, UGT1A6, ULK2, ULK4, UNC119B, UQCC2, UQCRB, UQCRC1, UQCRFS1, UQCRQ, USP15, USP2, USP22, USP25, USP3, USP34, USP37, USP42, USP44, USP7, USPL1, VARS1, VAT1, VAV3, VCF1, VGLL3, VN1R2, VPS13A, VPS28, VPS37B, VPS45, VPS51, VRK3, VTI1B, VWA3B, WASF1, WASF3, WASHC3, WBP2NL, WDR1, WDR20, WDR26, WDR38, WDR48, WDR55, WDR74, WDTC1, WHRN, WRNIP1, WTIP, XAF1, XPNPEP3, XPO6, YBX1, YIPF3, YJEFN3, YLPM1, YPEL1, YPEL5, YTHDC1, YWHAE, YWHAG, YWHAQ, YWHAZ, ZBED11, ZBED8L, ZBTB1, ZBTB4, ZBTB44, ZC3H10, ZC3H11D, ZC3H14, ZC3H15, ZCCHC14, ZCCHC8, ZDHHC19, ZDHHC3, ZEB1, ZFAND3, ZFAND4, ZFAND6, ZFAT, ZFC3H1, ZFP36L1, ZFP91, ZFTRAF1, ZFYVE28, ZG16B, ZHX3, ZMIZ1, ZMIZ2, ZMYM2, ZMYM4, ZMYND10, ZNF213, ZNF280B, ZNF415, ZNF444, ZNF445, ZNF451, ZNF506, ZNF513, ZNF608, ZNF628, ZNF638, ZNF646, ZNF664, ZNF677, ZNF683, ZNF688, ZNF706, ZNF98, ZNHIT2, ZNRF4, ZP3, ZRANB1, ZSCAN18, ZSCAN20, ZZEF1
Column: 41525_2020_117_MOESM3_ESM.xlsx-Sheet1-Our_RNAs_500_cells
Caption: set of genes that were expressed in at least 500 cells in our samples (**2**)  Supplementary Data 2

Paper: PMC7035312 (part 1 of 2)
